Source: Rummagene, which extracts columns of genes from supplementary tables. Genes are given as human symbols even where the study used another organism, and not in the table's order.

Genes (11): PIP5K1C, VAPB, MCU, MRS2, ZBTB35, ELMOD3, REV1, TIMMDC1, METTL3, SNX25, TMEM138
Column: elife-69457-supp10.xlsx-Sheet1-Unnamed_2
Caption: to the cDNA products. For each circRNA isoform from the same BSJ, divergent primers (**Supplementary file 10**)  Primers to validate alternative splicing of circRNAs

Genes (8): CHSY1, CAMSAP1, SRSF4, CRKL, GON4L, HIPK3, CDYL, GSE1
Column: elife-69457-supp9.xlsx-S5-Unnamed_1
Caption: PCR primers was designed and included 6–8 additional G bases at the 5′ end (**Supplementary file 9**)  Primers to validate rolling circles of circRNAs

Paper: PMC8550772
